Source: Rummagene, which extracts columns of genes from supplementary tables. Genes are given as human symbols even where the study used another organism, and not in the table's order.

Genes (6): C2 C4A CD80 MAB21L3 PLEKHM1 TWF1
Column: 12887_2026_7188_MOESM1_ESM.pdf-20-Questionnaire

Paper: PMC13548630
